Paper: PMC7690285
Gene lists read by software from the paper's tables and supplementary files (Rummagene). Names were converted to human gene symbols, whatever the organism studied; row order is not kept.

Column: animals-10-01938.nxml--Gene
Caption: genes that are divided between those GO terms are presented in Figure 5 and **Table 2**  Fold-changes, adjusted p values and the Entrez gene ID of differentially expressed genes belonging to the wound healing, response to wounding and vasculature development gene ontology (GO) terms. Symbols and names of the selected genes are also shownCCL2ETS1FABP5FCER1GIL6ITGB3LIFLYNPDPNPPARDPTGS2SCARB1SPP1TGFB1
Genes (14): CCL2 ETS1 FABP5 FCER1G IL6 ITGB3 LIF LYN PDPN PPARD PTGS2 SCARB1 SPP1 TGFB1
